Source: Rummagene, which extracts columns of genes from supplementary tables. Genes are given as human symbols even where the study used another organism, and not in the table's order.

Genes (8): MSH5, CD1D, BAG6, C6orf47, GPANK1, CD1A, PRB3, CLIC1
Column: medicines-07-00035.nxml--Sample

Paper: PMC7345935
